Paper: PMC8105087 (part 1 of 4)
Gene lists read by software from the paper's tables and supplementary files (Rummagene). Names were converted to human gene symbols, whatever the organism studied; row order is not kept.

Column: table9.xlsx-SOAPfuse-Gene_Symbol
Caption: Click here for additional data file
Genes (950): RFPL1, CCL2, ABCA7, MATN2, CARTPT, CCL19, RPS3A, SLC18A2, ELFN1, RPS24, KCNQ3, RIMS3, FLII, ZFR2, TMA16, RPL39, PLEKHG4B, FABP3, PTPRF, HLA-DQA1, WNT4, PHYHIP, NDUFAF8, CNTNAP2, PAPLN, NRGN, ADGRA1, CAPN3, RSRP1, STRA6, HMGB3, GNG8, EPB41L4B, RUMY1, CPNE7, MCM6, NCDN, TTLL7, NTM, WIPF3, GEN1, CDK4, BCL6, RTKN2, MAMLD1, UNG, RPL28, EDNRB, AHCY, PSAT1, RPL39L, TRIM36, KIAA0513, CDCA7, SEMA3G, FYB1, SNCG, FAIM2, CENPK, TCF7L2, ASIC2, GABBR1, STK33, TRIM54, CLMP, TPRG1L, PNMA2, CENPM, ESPL1, SPC25, RPS21, ASPM, HECW1, AKR1C1, C2CD4C, CENPH, PLEKHB1, HAPLN4, SH3GL3, PDK4, PALM3, ALYREF, RAB37, GABARAPL1, PKIB, KRT18, RPS28, GTSE1, ZCCHC12, PTGIS, SYT7, DLL3, EPHB6, AEN, SCN3B, MAD2L1, CCNB2, SYBU, GABRG2, JHY, GCH1, RFC4, SLFNL1, PPEF1, SYNM, CLU, PPP1R14B, HRH3, MCM10, EPHA5, CHEK1, PLEKHA4, RPL7A, APLNR, CADM1, FXYD1, RNASEH2A, RPS10, RRM1, MYO18A, ZBTB12, MDM2, RPS13, IL7, KNDC1, POLE2, DNAH14, ST3GAL1, PKMYT1, SCN7A, FMNL1, KNTC1, SYT17, NUF2, ABTB3, RPL18, CAPN5, PYCR1, RAB33A, RPL12, STAT3, CASZ1, PRICKLE2, RPS15, CALY, RAB26, SKA1, EEF1G, PIRT, ETV1, PSD2, CNTN1, MDK, SNRPF, FAXDC2, PDE4DIP, KCNAB2, MCM5, CCNB1, PCDH1, SSR4, CRABP1, CHRNB1, CCNB1IP1, TRIM73, LRBA, BTBD3, PCLAF, CENPI, AURKA, KIRREL3, NCOA7, PTN, C4orf46, PLAGL1, SUV39H2, IGFBP5, SNCA, RIN2, PRR11, TACC3, CCN1, RPS2, APOD, CDK1, DGKB, RPL29, RHBG, RNF11, ATF5, MAPRE2, SCG2, RTN4RL1, TTK, AKAP7, ROBO2, AK5, PTTG1, FAM162B, MBP, ARHGEF10L, NME4, ATP13A2, MCF2L2, VAX2, NOB1, RCOR2, TMEM130, SAPCD2, RPL36, TCIM, MRPL11, CHRNB4, GALNT14, CDC45, ARHGAP11A, TMIE, AOAH, CITED1, NME1-NME2, CDCA4, SPRYD3, FBL, CYB5R2, CBS, CPEB4, CAPS2, RPS6, SACK1D, ALK, BIRC3, JAML, DOCK3, MAP6, E2F1, INSRR, CCBE1, GNG12, FOXH1, ZHX2, ECT2, SST, DDX1, SERINC1, TANC2, JPH1, CDRT4, NDRG4, RHBDL3, PRDM8, NLRP1, EPB41L3, ATP1B2, DNER, RETREG1, HASPIN, IGIP, EDIL3, RPL22L1, HOXC9, H2BC9, FBLN5, AHR, DLX5, ARHGAP21, GPR183, SLC12A8, CAMK2B, RPS29, PHLDB1, PCDHGA6, MKNK1, ARSG, EXO1, OLFML2A, KLHL35, ITGA3, HMGA1, CLSTN1, RPS11, SFRP1, RGS9, ASCL1, TH, MIA, EPB41L1, NMU, CAB39L, FLNC, SPMIP8, SRRM1, NDC80, WSB1, ABLIM3, DDC, BLM, C7, HRH1, CCNA2, CLSTN3, RPL41, MTHFD2, SLCO2B1, DTL, HMGB2, CDH6, TMEM107, PLXNC1, PRRX2, MYOZ3, TOP1MT, DHRS2, ERCC6L, PHF21B, CPNE9, PIK3CD, FANCI, NCALD, AMIGO2, DDIAS, RASD1, GNAI1, RPL31, TPPP, PAK6, NOL10, SCAI, NEK2, SLC25A6, ST8SIA2, IGFBP2, LYZ, CMBL, UBASH3B, CENPA, AFAP1L2, RMI2, NUDT1, NKAIN4, PCDH20, BUB1, CD44, CD9, CLCN6, NXPH2, ALCAM, EME1, RPS27, ZFPM2, SKA3, FBXO43, DST, CDC20, FGL2, PJA2, RAD51, CSPG5, INPP1, DOC2B, RPLP1, RPS23, EEIG2, MND1, CDCA7L, ZNF90, OPTN, MTFP1, CRIP3, EPS8L1, LYNX1, CCDC24, PRR5, TK1, TEAD4, CENPF, RPL18A, WDR43, GINS2, BRIP1, RASSF4, C14orf39, ORC6, PLCH2, DSCC1, GALNT3, MDGA1, QPCT, MYBL2, HRK, ALDOC, AHI1, KIF11, ALDH3A2, SPC24, NCR3LG1, SELENOP, RPLP0, RIMS1, RBFOX1, APBA1, TKT, PCNA, KIF18A, NCAPG, GMPS, RGMA, SAP30, RPL38, UBE2C, ODC1, GMDS, GAS7, PDGFRA, RGS1, MKI67, MYCN, KIF15, E2F3, PCDHGC4, ICA1L, NEIL3, TPBG, SDK1, SPOCK2, PTGDS, F3, KIF20A, LGI4, RPL9, POLQ, CEP152, SRRM3, SLC35G1, SLC1A3, EBF1, NUSAP1, BZW2, TMEM97, PIF1, CENPW, NR2F1, DDX39A, DDR2, CDC42EP3, ASPDH, ARC, NR4A2, DCTPP1, FOXM1, RPS15A, RPS14, SLCO5A1, DHFR, UBE2T, KIFC2, PLCXD3, CBLN1, LAMA4, ASS1, CDCA2, ENTPD3, CDC6, NME1, E2F8, PCSK2, GAL, IQSEC3, RPS3, PLK4, GMNN, PCDHGB6, PRKCB, IL7R, DNASE1L3, KLRK1, MPZ, CELF4, TFAP2B, ISLR2, CORO2A, TMEM74B, TRIM74, PRLHR, DNAJC6, RAMP3, RPL13A, ATIC, AHDC1, SCPEP1, EXOSC5, ARHGAP23, OGN, S100B, TRMT9B, CHRNE, AGRN, IRX5, IQGAP3, RPS19, B3GNT5, MAP1A, ZNF367, RPL32, RPLP2, MCM2, NPM1, CGN, NECTIN1, DLK1, ZFP36, KLF15, SMC4, CALN1, RPL24, TMEM132C, LY6H, RPL36A, FAM47E, BAMBI, ZBTB7C, CYRIA, NPM3, RPSA, AKR1C2, RPL37A, EPS15, CENPN, HPCAL4, ASGR1, CGNL1, CACNA1D, CTNND2, TUBA4A, ME1, F12, MAPK11, TRIM59, KIF1B, COL7A1, KLHDC9, BTBD8, EBPL, ZNF581, RPL14, ROBO3, CDKN3, TWIST1, RUNDC3B, CA10, RPS18, H1-2, RPH3AL, DNAJC5G, SCN9A, TGIF2, POLD1, NALCN, ABCG4, FEZ2, POC1A, LSMEM1, AMPH, DBF4, SLCO4A1, CHEK2, PAGE5, XRCC2, SERPINF1, KCNIP4, PYGM, ZNF239, CDCA5, RNF150, ZNF850, SLC25A5, SYT13, PDZRN3, SYNGR1, ESCO2, TIMELESS, NEBL, FAM131C, NCAPH, PDK1, PLCD4, ZGRF1, TLN2, WDR62, C2CD4B, SIX3, PIMREG, LPL, CADM3, CPNE2, CPLX3, SLC45A1, EPB41L4A, RRM2, RPL23, CDC25A, TOM1L2, ENDOG, BAIAP3, COL26A1, PEAR1, ANKRD18B, MYO7A, TMEM255A, PGM2L1, VCAM1, RUMY4, CACNA2D3, TMEM150C, MELK, PMCH, SGSM1, UPP1, HSPA6, CDT1, VAT1L, VPS50, FSTL5, REEP1, CKS2, EFNB3, TPPP3, RAP1GAP2, CUX2, FBXO5, SERPINB9, MYO15A, TLX3, PHGDH, PRKN, EPHB3, ZNF703, KIFC1, CBX7, SLCO3A1, PRKCZ, PEG10, OPHN1, GFRA3, IL18, ACHE, CBLN2, NYAP1, FAM174B, RUMY2, PRPH2, TNFRSF10B, ALDH1A1, SLC30A3, HLA-DQB2, DUSP4, DKK3, MTSS1, ATAD2, NHSL3, AURKB, NXPH1, RPL35, KCNK9, DYNC1I1, ATP6V1G2, PPP2R2C, SNRPD1, ERICH3, RPL35A, HK2, SHMT2, HPDL, EIF4EBP1, NETO2, VWA7, NAV3, ADGRB1, ADH1B, VAMP2, NRCAM, PTPRN2, RPL27A, ADCYAP1, SYNGR3, GPR153, SDC3, CEP55, GINS1, ZNF93, FBLN7, HS3ST5, PUS7, PNMA8B, DNAAF9, PRR22, PIP5KL1, CAMKV, ATP2A3, TTC39A, CELF6, PCOLCE, CRYGD, MIS18A, MAB21L2, LRRN1, FOXO1, NRBP2, CDC25C, MICALL2, KIF4A, SCNN1D, RFLNA, IAH1, WSCD1, DPP6, PLK1, TENM4, PMP22, TMEM100, NCAN, DENND6B, KIF5A, FBXO17, DIRAS2, SLC16A1, TNFAIP3, RAB15, CPLANE2, MAP7, TOP2A, PAM16, TNFRSF25, KCNC3, SLC26A11, CEACAM19, ECEL1, TNS1, TMSB15A, FAM111B, ZNF121, CPNE4, ARHGAP22, KNL1, PLXNA4, CRYAB, DEPDC1B, YEATS4, CHAF1A, NEGR1, CYB561, CYP46A1, FEN1, SLC29A2, BOK, FBXO2, FREM1, SGO1, VWA5A, RPS20, NPFF, SLC1A5, HSPD1, TROAP, DPYD, TMEFF2, BEND6, HJURP, RPS16, GJC1, RPS9, PARPBP, PLEC, ZNF732, INS, C17orf107, DRD2, FBXO44, MPEG1, HID1, SRCIN1, KCNC4, UBE2S, RUMY3, PACRG, TEK, NBAS, ATP1B1, EFS, ZDHHC18, FZD2, RBP5, SIVA1, RAB3B, VAMP1, ENDOD1, BUB1B, FOXC1, ZNF587B, MPST, SNRPE, PLEKHG5, IL34, ANO6, HLA-DQA2, PCDHGA3, CROT, ABCC4, DLC1, TYMS, RAD51AP1, SLC38A5, PID1, BOLA2, TRIP13, BIRC5, REEP5, MRPL21, ADGRA3, HSPB8, PRSS12, RGMB, EEF1B2, CAMTA2, GCGR, IGF2BP1, ARHGAP36, CCT2, TREH, SCRT2, PLA2G7, BMP7, LGI3, HBA1, INPP4B, CDH3, MAPT, LDHA, IMPDH2, CSRP2, STMN2, GPR158, ALS2CL, DEPDC1, RIPOR3, SLC18A1, CNR1, H2AZ1, CES4A, GDPD5, DIPK1A, RPS7, ASF1B, PRKAG2, BMP8B, RPS5, SMO, RUVBL1, SYT5, KIF18B, GAP43, CHD5, ADCY1, PRPH, OSBPL3, KIF23, ANKRD6, ARHGAP15, ATP2B4, MASP2, H2AX, CENPE, VRK1, TAFA5, ZNF695, RASL10B, PCSK1, SLC35F2, TEKT3, HBB, RPS17, SNRPD2, PAICS, METTL1, MPV17L, NTRK1, ABCC3, PDZD7, REEP6, CORO2B, LACC1, GSTO2, IGSF9, P2RX6, ZWINT, VSTM2A, PINK1, SPRY1, PRUNE2, VPS13D, ITPRIPL1, PBK, CD163L1, LRATD1, ZBTB46, THRA, SNX10, APEX1, ABLIM2, FAM131B, LRR1, OIP5, PRKACB, ANXA2, RPL37, RPL13, PCDHA1, STX12, TPX2, NR4A1, RPS25, PTPRH, DPYSL3, VWDE, HSD17B6, DLGAP5, LY6E, MAP1LC3A, VSTM2L, SLC27A2, RPL34, ADAMTS17, MAP7D1, VWCE, ZNF365, KRT8, CDKN2A, LYVE1, PLD2, POLA2, FNDC9, HOXD9, RPS4X, LDHB, RPL10, RACK1, PDE6G, RRP9, TRPV2, TRIM67, PRDX4

Column: table9.xlsx-Tophat-Gene_Symbol
Caption: Click here for additional data file
Genes (962): MPEG1, NME1-NME2, GAL, PCDHA1, PTPRF, BUB1, RPL5, CPNE5, NDUFAF8, CD33, CCL5, WDFY4, RIBC2, EEF1B2, PLXNC1, EME1, GINS2, FGD3, DRAXIN, OGN, ITGAM, MBP, KIRREL3, DCTPP1, PDK1, LST1, KLHL6, CLSTN3, CBLN2, NBAS, CENPN, ITGB2, HSD17B3, BMP7, IL18, LTB, TPX2, ENC1, ADGRA1, CENPK, ALCAM, CEP55, FOXC1, RUMY1, FEN1, APLNR, C4orf46, CHD5, RPL39, CTSS, GIMAP7, CDH22, SYT2, CLU, HMGA1, EBF1, PCDHGC4, TNS1, SLC35F2, RPL31, CENPH, ST8SIA2, UBD, CLIC2, RPL14, DDIAS, KLF2, FABP3, E2F3, IQGAP3, ZNF891, RPL36, FANCI, NTRK1, TIMELESS, TAP1, DRD2, WNT4, TPPP3, RPL23, ASPDH, RPL38, DDX1, DOC2B, ARHGEF6, CCNB1IP1, ADGRB1, APEX1, NETO2, FOXO1, MTFP1, MMP9, SLCO5A1, IGSF9, PIK3R5, LYZ, GMDS, PCDHGB6, RBP5, LRRC71, LILRB4, RNF150, CALN1, TNC, CYP46A1, KIF20A, SCRT2, TNFSF13B, NOL10, RPL22L1, TMC8, HLA-DMA, TACC3, TMBIM1, WDR62, PDK4, SAPCD2, RPL36A, S100B, SLAMF7, CRYAB, DIRAS3, MCM10, SMC4, PSAT1, CADM3, RPS23, LGI3, CDCA7, MYOZ3, PLK4, HAP1, PDIA6, CSF1, BTK, COL26A1, ECT2, DNAJC6, CDCA7L, MAP1A, ACHE, CA10, DIPK1A, TMEM74B, CAMK2B, CD86, GALNT3, WDHD1, ENDOG, VCAM1, CD74, JCHAIN, PON2, GIMAP6, MAN1C1, CD247, MPV17L, ITGA8, SST, ZNF93, ZGRF1, RGS9, CPNE9, PACSIN1, HBB, SAP30, RPL29, LCP2, PRKCB, CIITA, CD52, DEPDC1B, FSTL5, SLAMF8, RPL37, INMT, PTGDS, KIF18B, RUVBL1, HLA-DRB5, TRPV2, DYNC1I1, C17orf107, BUB1B, ODC1, ABTB3, SACK1D, PTTG1, BCL6, NR4A1, MCM5, NCAN, RPL41, IL33, ALYREF, VWA5A, FCN1, PID1, RPS28, PCDHGA5, RPL34, SP100, MRPL3, TYMS, SGK1, RPS24, LAMA4, PSD2, RPS2, SIGLEC10, CGN, TGFBR2, SLCO2B1, MYBL2, ACTL6A, RASL10B, CD3E, FPR3, CBLN1, PIMREG, AKAP7, LSM4, EPHA5, SYBU, CDCA4, UBASH3B, SKA1, CHEK2, NUF2, SIVA1, IGF2BP1, RUMY3, DAB2, SNRPF, RAC2, ANKRD6, KCNQ3, GPR183, NR2C2AP, PTPRC, PTPRH, CSF1R, NME1, RPS4X, ARHGEF10L, ITGAL, FOLR2, OIP5, CD7, VWDE, FBLN5, RASAL3, CAVIN2, CDC25C, RPS13, HOXD9, GBP3, CDKN3, PLCXD3, RAB15, CAPG, ADGRA3, ZFP36L1, ABLIM3, SHCBP1, GABARAPL1, FBXO43, KLRK1, ASS1, SAMD9, PRICKLE2, ATIC, EIF4EBP1, CENPI, TPBG, PARVG, NKG7, CDH10, DHFR, SSR4, CCDC69, MPZ, TIMM8A, PEG10, MDK, SYTL1, LXN, RAD51, SLC1A3, LCK, NCDN, GMPS, SNX10, DEPP1, RPS3, DAB1, DDR2, PAM16, SYT7, FGD2, AHR, GTSE1, SLC40A1, TEAD4, IKZF1, RRM1, PTAFR, GULP1, DOCK2, FOSB, SCN7A, TRAF3IP3, CDH6, PLAC8, TAFA5, GFRA3, RPS21, SLC16A1, SPRYD3, MAP7, ST3GAL1, APOL3, ULBP2, CDC45, PGGHG, CPNE7, MCM2, SLC27A2, PCNA, MELK, CCN1, BRIP1, HASPIN, ADCYAP1, CDC6, BIN2, ALS2CL, KLF4, RPL18, RAN, AMPH, SHMT2, WSB1, RMI2, TNFRSF10B, IRAG2, RPLP2, PRTFDC1, PLEK, C1S, NAV3, ASCL1, CCR7, FBXO17, THEMIS2, RIPOR3, NCALD, BTBD3, RGMA, FGL2, ITPRIPL1, COL7A1, E2F7, FBXO2, RPS16, SCG2, FAM162B, CLEC7A, HLA-F, ANKRD29, C1R, GNG12, FJX1, RPL7A, CHML, HPCAL4, IL16, SV2B, HLA-DQA1, POLQ, RPS4Y1, PSTPIP1, RACK1, CCNP, CDKN2A, RSL1D1, VAV1, SPRY1, CEP44, LILRB1, PDE4DIP, SKA3, PTPN7, EDIL3, KIAA0513, ASF1B, IRF8, PPA1, HLA-DRA, JAML, RRP9, SNRPD1, RPL10, SELL, SYK, AURKA, PLSCR4, CENPA, EDNRB, SNX20, FMNL1, SYNM, PRDM8, RPS20, PRR5, TTK, AIF1, SPC24, H2AX, CRISPLD2, ATP2A3, CYBB, RPL32, MTHFD2, RPL12, NLRC5, CDCA2, BIRC3, PLEKHA4, MCM6, RCOR2, NCAPG, PLCH2, IGF2, SPI1, AURKB, SNRPE, GGTA1, CDC20, CDC25A, NCKAP1L, PCDHGB1, SAC3D1, GBP4, FCMR, RPS19, ARRDC2, KIF18A, MYCN, E2F8, XRCC2, DNER, MPST, AGRN, SGO1, MYO1F, DOCK3, AHI1, EPB41L3, SPN, KCNAB2, PLEKHG4B, BZW2, SH3GL3, NDC80, PCLAF, TST, ABCC4, GIMAP2, ECEL1, CAB39L, RPL27A, DSCC1, KIF15, PKMYT1, PAICS, RPS3A, GPNMB, KCNC4, DTL, EBF3, PUS7, PLA2G7, ZNF695, SLC1A5, EGR2, EVI2A, CYBRD1, IRF1, HLA-DRB1, PLK1, DUSP4, POC1A, GIMAP1, MND1, ICAM1, SNCG, CDK4, LMNB2, PYCR1, RAMP3, CITED1, PLXNA4, CGNL1, CD84, RPL35A, BAIAP3, HRH3, NKAIN4, HPDL, FAXDC2, HAPLN4, EPS8L1, DNAH14, GNLY, KIAA1958, TK1, NPTX2, APBA1, HLA-DPB1, PCSK1, TRMT9B, HLA-C, ESCO2, MCM3, PPAT, DEPDC1, HLA-DPA1, CLMP, LAIR1, RNASEH2A, PARPBP, RPL13A, NRGN, ATP2B4, RPLP1, VRK1, CD3D, OPHN1, NPM3, RPS18, TRIM59, SLC25A6, TMA16, IL4I1, NR2F1, HLA-DQA2, CENPE, PAPLN, ADA2, HSPA6, ATAD2, SYT13, APOD, HBA1, ZNF239, CPVL, ATF5, ARHGAP9, CMBL, ETV1, CSF2RB, DEF6, HCLS1, RASD1, KIAA1755, SLC25A5, CENPM, STK33, CASP1, KRT18, GIMAP8, MIA, RRM2, EPB41L4A, CMKLR1, RPS7, DENND2D, SEMA3G, E2F1, ABCA7, NME4, SKP2, VSIR, ARHGAP15, PEAR1, TAGAP, EFS, PDZRN3, H1-2, KNDC1, GAS7, CCL14, TOP2A, CNR1, GCGR, SPOCK2, HK2, TMEM97, DOCK8, RFLNA, PMCH, VAMP1, TFEC, RTKN2, TCIM, SLC29A2, FXYD1, TMEFF2, GGT5, SUV39H2, KIF2C, SLC9A9, RPL9, EBI3, C7, PGM2L1, CTSW, EXOSC5, MDGA1, NPM1, RPS29, PHF21B, COL14A1, CRABP1, KIFC1, TNFRSF14, ITPKB, RUBCNL, MATN2, DLGAP5, EVI2B, BAMBI, ABCA10, MAD2L1, RFC4, ZBTB12, CSRP2, PHLDB1, ARHGAP11A, F3, PIGA, FNDC9, CAPN5, LSMEM1, CD2, FBXO5, RUMY2, GBP1, CCNA2, MYB, MYO18A, IL13RA1, ZNF121, IGSF1, NR4A2, PRPH, TBC1D10C, SASH3, LCP1, PKIB, ERAP2, PLB1, UBE2C, SYT14, SNRPD2, RPS27, TRIM73, CCNB2, CD209, ALK, NT5C1A, SMO, NMNAT3, IFIH1, PRSS12, HLA-DQB1, CYTIP, KIF5A, CPLANE2, SELENOP, PHGDH, KIF14, TANC2, CDK1, GDPD5, CENPF, PLD2, LDLRAP1, TROAP, RPS6, LAMP5, ISLR2, IL34, MRPL11, IGFBP5, ADH1B, COL9A3, ZBTB16, RBM47, NEK2, KCNK9, DPYD, MILR1, BOLA2, SELPLG, GBP2, RPSA, RPL18A, TRIP13, PAGE5, NOB1, THADA, NTM, KIF11, SCML2, POLD1, ZNF703, DGKA, RIPOR2, CYB5R2, TENM4, LY6H, NCAPH, TNFRSF1B, RAB3B, LGI4, RUMY4, CHAF1A, SLC37A2, RPL24, RASSF4, CAMK2A, HMGB2, RPLP0, CXCL12, HS3ST5, PRRX2, FOXM1, NRCAM, RPS25, FYB1, PALM3, ERCC6L, SLC30A3, PIK3CD, PDE6G, CRABP2, PRR11, PBK, BLM, NUSAP1, RPS9, NUDT1, CD4, APBB1IP, UBE2S, NXPH1, MIS18A, DHRS2, CIP2A, ANXA1, HOXC9, RPS14, RPL35, CKS2, ITM2A, FREM1, SLC18A1, POLE2, CD48, CD6, PRDX4, CDCA5, SGK2, KIF4A, IL2RB, ZNF367, ITGAX, TNFAIP3, MYO15A, ALDH1A1, NFKB2, HCK, CCBE1, TNFRSF25, CD300LF, DYNC2I2, ABCC3, DDX39A, GMNN, PTRHD1, MCM8, IGFBP2, CDT1, CELF6, TUBA4A, REEP6, ZHX2, HCST, SOX11, CNTNAP2, IL2RG, NEIL3, SOD3, CYRIA, LDHA, GEN1, MKI67, CORO2B, INPP5D, SAMD9L, ZFP36, EXO1, AHCY, BRCA1, IL32, HLA-B, CCL19, FUCA1, H1-10, TWIST1, TNFAIP2, XAF1, IL7R, RAD51AP1, CHEK1, RPL39L, RHBDL3, HLA-E, GINS1, CD53, LRRTM4, ADAMDEC1, CCNB1, PLEKHG5, STRA6, CBS, DBF4, RPL28, CCL2, ASPM, LDHB, UBE2T, RPL13, ARC, UPP1, CUX2, MAB21L2, LRBA, SLC15A3, ADCY1, CENPW, GSTO2, NXT2, FLNC, CREG2, C2CD4B, TRIB2, AGO2, CTSH, CCT2, SERPINB9, HSPE1, HSPD1, B3GNT5, HLA-DQB2, LRRN1, RPS5, DKC1, SLC18A2, TNFSF10, PIRT, CDRT4, PMP22, ACAP1, VSTM2A, H2AZ1, ORC6, AEN, LEF1, RPS11, HJURP, CYTH4, ARHGAP30, KNL1, DLL3, PPP1R14B, ZNF581, AMIGO2, IFIT2, RPS15A, RGS1, IL10RA, RPS17, ALDOC, H2BC9, FBL, TRIM22, SPC25, CPXM2, PTPN5, IL27RA, LRR1, DLK1, INSRR, KIF23, PIF1, GABRG2, ZNF90, CEP152, AK5, AOAH, EBP, HLA-DMB, ZWINT, NRBP2, SNRPB, TMSB15A, RAD54L, GALNT14, RAB33A, IGSF6, TKT, GJC1, CD37, POLA2, CCSER1, CHAF1B, UNG, ITGB7, SLC38A5, CACNA2D3, EEF1G, BIRC5, PCED1B, OCIAD2, RPS10, ANXA2, ESPL1, FGR, RPS15, CASP8, WAS, HMGB3, LRATD1, ZAP70, TOM1L2, CCL21, TMEM255A, ZEB2, PLCD4, DNASE1L3, ZNF852, METTL1, LACC1, RAB37, ARHGAP36, FAM111B, PRUNE2, KIT, FZD5

Column: table9.xlsx-Chimerascan-Gene_Symbol
Caption: Click here for additional data file
Genes (952): RPS16, NME4, SACK1D, SH3GL3, BUB1B, DDR2, DNER, RASL10B, UNG, CHODL, RPL35, SST, METTL1, CBLN2, RPL24, BOLA2, SNCG, TRIM59, CES4A, ADA2, ARHGAP11A, WSB1, HSPD1, NCOA7, ECT2, VAX2, INPP1, PLEKHG4B, SLC13A4, H2BC9, SRRM1, DEF6, MYO7A, ZHX2, LGI3, EPS15, NR2F1, EDIL3, MCM6, RPL14, HK2, NUDT1, SNRPF, IGFBP5, SIX3, AHNAK, TFEB, SSR4, TMEFF2, KIAA0513, CCNP, HRH1, CNTNAP1, RPL41, PRICKLE2, HLA-DQB2, PHGDH, ERCC6L, AEN, MIS18A, FBXO17, PTN, MYCN, AKAP7, CPNE7, SPC24, UBE2T, GSTO2, PLA2G7, TFEC, SHOX2, C7, ADCY1, LGALS2, VWCE, PALM3, LRRTM4, CCNB2, CDC42EP3, PHYHIP, RRP9, ATF5, COL11A2, CAMK2B, TMC8, MAD2L1, FEZ2, RUMY4, SYT5, PCLAF, ZNF703, RFC4, TMEM255A, ST8SIA2, AURKB, TUBA4A, RASD1, ETV1, GGT5, TRIM73, ISLR2, KNDC1, FABP3, SPOCK2, PIRT, RANBP1, RPS4X, IL18, RIN2, S100B, GABBR1, OLFML2A, RTKN2, CELF6, RPL9, TPX2, RPL18, RPL39L, ASS1, SLCO5A1, FAM111B, RPS19, AOAH, ZBTB7C, CADM3, TEK, PTPRU, DCTPP1, RPS15, DDC, AURKA, TMEM97, MAMLD1, SPRYD3, NUF2, CD4, EFS, DDX1, LDHA, UBA52, DLC1, FGL2, VWDE, CPNE2, VSTM2A, NR4A1, RAB15, EBP, BIRC3, BAIAP3, SLC30A3, SIVA1, FOXO1, C2CD4B, ASF1B, WDFY4, YEATS4, CSRP2, CUX2, CHD5, RPL39, ARMH1, RPL37A, CHAF1A, SPTB, PEAR1, RPL13, SERPINF1, KLRK1, TRIP13, DPYD, PRDX4, GINS1, POLD1, NUSAP1, JPH1, CLU, CYBB, FXYD1, LCP2, CHEK1, TMEM130, EEIG2, ALS2CL, SLC29A2, BMP8B, LYZ, FBXO5, PAGE5, PLEC, BRIP1, FGD2, LSM7, MRPL3, RGMB, TRMT9B, ABLIM3, PTPRF, NME1, SPRY1, ATP2A3, EPB41L3, UBE2S, ITGAL, NRCAM, TMEM150C, RPL34, JAML, TFAP2B, ALPL, SCNN1D, ZFP36, EXO1, ABCG4, MND1, SHMT2, SCN7A, GTSE1, FANCI, PRTFDC1, CCNB1IP1, MELK, TRPV2, CYB5R2, SOX11, DSCC1, FBXO2, ZNF581, NTM, TCF7L2, SLC16A1, PLCH2, LAMA4, NCR3LG1, CDC25C, CRYGD, MROH7, CLMP, DYNC1I1, FBLN7, MATN2, CCL19, RPS5, ABCC3, SELENOP, ARC, ANKRD6, APEX1, TAPBP, RTN4RL1, PCDH20, PRRX2, PPP1R14B, DDX39A, RPL28, ROBO3, TK1, RAB26, RPS9, E2F3, HPCAL4, MRPL23, IL7R, NTRK1, CATSPER2, VAT1L, EDNRB, ZCCHC12, PTGIS, DNAH14, ANKRD29, RNF11, CTSH, MRPL21, MRPL12, PDE4DIP, SYT7, GPR153, ZBTB46, RGS1, PRKCZ, FOSB, SEMA3G, RPSA, NRGN, STRC, TNFRSF25, SLC18A1, PRR22, SNRPD2, SFRP1, PGGHG, APLNR, KIF11, CELF4, PUS7, RPL32, RPS29, ADCYAP1, NDUFB11, AK5, SLC38A5, H2AC25, NME1-NME2, GRAMD2B, CKS2, DLX5, PTCH2, CPXM2, HSPA6, HPDL, NBAS, RPS10, MAP1A, PCSK1, PDGFD, E2F8, MKNK1, PYCR1, KLF15, VWA5A, POLQ, SNRPG, EBF1, SLC27A2, PHLDB1, ZNF239, AMIGO2, SDC3, CRABP1, KIF15, EEF1B2, CAPS2, UBASH3B, TMIE, CEP55, GABARAPL1, SCUBE2, TAGAP, DLL3, AMH, ITGA3, RPL23, MPZ, SNRPE, TAFA5, LYNX1, TENM4, FNDC9, NCDN, WDR62, DNAJC6, NRBP2, CACNA1D, FBL, ALK, SNX20, PMCH, PLXNC1, CYBRD1, CGNL1, CCBE1, FKBP6, TEKT2, HSD17B6, RPS25, SLC25A5, PRPH2, MTHFD2, RAMP3, PCNA, HRK, STRA6, IMPDH2, RPS21, SMO, IGFBP2, ALCAM, BLM, ICAM1, PRUNE2, CLSTN1, BUB1, TOM1L2, APOD, ASCL1, BMP7, PDZRN3, NCAPH, E2F1, AHCY, CYP46A1, TKT, PTTG1, MAP7D1, CLCN6, UPP1, CPLX3, ENDOG, B3GNT5, VWA7, PLD2, CDKN3, DOC2B, RSRP1, MIA, BCL6, GALNT3, PCDHA1, PSD2, SGO1, ALDOC, PARPBP, STAT2, CORO2B, HASPIN, MASP2, CD6, GMDS, PTPRH, SCAI, INSRR, ADGRA3, HJURP, RUMY2, RACK1, HLA-DPA1, QPRT, DHFR, COL7A1, ITGAX, EME1, RPS15A, P2RX6, PLK1, SLCO4A1, HRH3, PCDHGA6, CDCA4, H1-2, MAP7, PAM16, TYMS, AFAP1L2, FREM1, RPS7, ESCO2, HBA1, CMBL, CDC25A, FMNL1, PTRHD1, ICA1L, SLIRP, CIITA, RPLP2, SYNPR, ZNF121, CNR1, LPL, CACNA1G, PLAGL1, ZFPM2, PGM2L1, RPS11, LGI4, NLRP1, MBP, GALNT14, FAXDC2, GDPD5, PSAT1, PAK6, CGN, PRKAG2, APBA1, MINK1, F3, TTC39A, PTPRC, FYB1, RPS3A, RAD51, CDCA7L, PIF1, PAICS, CLEC7A, ARPP21, ALKBH2, CENPM, SV2B, PARVG, SLC1A3, KIF4A, KLHL6, EBPL, PDK1, MCM10, FLNC, GPNMB, PRR5, VCAM1, ARHGAP15, DNAAF9, CACNA2D3, DLK1, RPS6, TST, MNMIP1, TFAP2E, RPS17, C17orf107, TTLL7, TCIM, SLCO2B1, INS, ENDOD1, NECTIN1, PID1, CDCA7, RPL7A, ZNF695, IL2RG, H2AZ1, C2CD4C, SLC35G1, TH, INPP4B, CCDC24, ST3GAL1, IRX5, RAD51AP1, NHSL3, PPEF1, KLF4, EPHA5, HMGB2, TRIB2, TMEM107, RGS9, RPL17, PBK, CAPN3, ASPM, VRK1, REEP1, NXPH1, PCDH1, PCDHGB6, CADM1, SAPCD2, MAP3K5, CDT1, SYBU, CHAC2, CRYAB, CHD3, DEPDC1B, DOCK2, TMEM74B, CBS, TEKT3, GNG12, ERICH3, ORC6, TNFRSF10B, THADA, H1-10, EXOSC5, RAB3B, ABTB3, BAMBI, NOB1, RFLNA, VAMP1, CNTNAP2, PLEKHG5, PRSS12, PLEKHA4, UNC13D, SERINC1, TACC3, TRIM54, IGIP, ATP2B4, RNF150, BZW2, SCG2, MKI67, RPL27, VPS13C, RPS24, ZWINT, SLC25A6, RGMA, SAMD9, NCALD, MST1R, FBXO44, HLA-DQA2, SKA3, RPL27A, RAP1GAP2, ITGA7, IL10RA, SAC3D1, SAP30, RPS20, NR4A2, OPHN1, RIPOR2, PRDM8, RPL36A, NCAN, ARSG, PCED1B, PLCXD3, SLFNL1, SLC18A2, AHDC1, CD2, CITED1, RMI2, RASSF4, REEP6, AHI1, RIMS1, CYB561, RTN4RL2, RRM2, DRD2, SLC12A8, NPM1, RPS27, MYO1F, CCT2, HMGB3, TNFAIP3, RBFOX1, FAM47E, TGFBR2, TRIM74, STAT3, STK33, ATIC, SRCIN1, DNAJC5G, OSBPL3, RPL22L1, SNRPB, DTL, RPL12, RPL18A, SLC35F2, MAB21L2, CTSW, ASIC2, HS3ST5, CTSS, FAM162B, GCGR, RPL36, PLSCR4, ARHGEF10L, LRBA, RPS14, DGKA, EEF1G, CENPF, NEIL3, NALCN, WNT4, TANC2, NXPH2, CENPN, DEPDC1, PTPN5, CDH6, RUVBL1, CREG2, MAN1C1, GEN1, PKMYT1, WDR43, NOL10, DUSP4, SYT13, RPS18, TWIST1, SCRT2, RUMY1, PIP5KL1, PAPLN, HLA-DQA1, RPS23, VPS13D, GAS7, LEF1, FSTL5, ZNF90, RPL35A, ZNF365, TPPP3, MRPL11, FAM131C, NFKB2, GIMAP8, IGSF9, CCNB1, GMNN, CDC45, IL11, RUBCNL, TRIM67, ADGRB1, IGF2BP1, LACC1, ECEL1, HOXD9, EPHB6, CHEK2, MDGA1, MPST, RNASEH2A, CCL2, TEAD4, XRCC2, NDC80, BTBD3, KIRREL3, CA10, SERPINB9, ZDHHC18, CCN1, CDK4, SUV39H2, DOCK3, CEACAM19, F12, RBP5, FGD3, SPC25, KCNC3, ZNF93, TNS1, ITPRIPL1, EPS8L1, BIRC5, CDC20, PCOLCE, RPS3, C4orf46, PPA1, PPP2R2C, TMEM132C, RUMY3, TTK, NKAIN4, IL2RB, ASGR1, RIPOR3, RPL10, PIK3R5, RCOR2, RRM1, HMGA1, OIP5, FLII, ALDH1A1, RPLP0, MYBL2, EIF4EBP1, IL34, MCM2, ALYREF, PDGFRA, RHBG, EZH1, DNASE1L3, MYOZ3, MPEG1, MTFP1, CAB39L, ABCC4, RPS13, LRR1, HBB, KIF23, PHF21B, NEK2, SNRPD1, PRKCB, KIF20A, SLC1A5, POLE2, CAPN5, RPLP1, RHBDL3, ABCA7, DLGAP5, CAMKV, KCNC4, C1S, ZAP70, COL26A1, HAPLN4, CENPW, LFNG, KIF18B, ARHGAP23, KIAA1755, CDK1, FOXM1, EPB41L4A, PLCD4, KIFC2, HOXC9, UXT, GMPS, RPL31, CPNE5, AHR, PLXNB3, CLEC10A, RNF207, RPL13A, PDE6G, RPS2, KLHDC9, ELFN1, AMPH, TMA16, PHF11, NETO2, ATAD2, ADGRA1, SCPEP1, ANKRD18B, SGSM1, CALN1, CDCA5, LSMEM1, CD74, IRF8, MDK, CDCA2, CBX7, LSM4, AGRN, FOXH1, SYNM, PTGDS, ESPL1, PIMREG, FEN1, MRPL52, RAB37, PCDHGA5, UBE2C, CRIP3, RPS4Y1, MYO18A, PCDHGC4, GAL, GFRA3, PTGER4, CSF1R, PLXNA4, NAV3, CAMTA2, ACADVL, CYRIA, CENPA, KIF5A, DBF4, TNC, NCAPG, SCN9A, FLCN, HLA-DRA, SYT2, ZBTB12, RPL38, NEBL, RPL29, CENPH, PRLHR, MCM5, GPR183, ACHE, CCNA2, CD163L1, POLA2, SLAMF8, CENPE, SRRM3, DGKB, PCSK2, KLHL35, RPS28, MICALL2, GDAP1L1, SLCO3A1, MPV17L, MTSS1, DIPK1A, NHLH2, RPL37, KCNQ3, PMP22, FZD2, POC1A, NPM3, ACAP1, ARHGEF6, RPL5, HSPE1, OGN, CPLANE2, CLSTN3, PLK4, KRT18, LRRN1, H2AX, NDUFAF8, ODC1, MYO15A, TMSB15A, CDRT4, KCNAB2, CDKN2A, FBLN5, SNX10, IQSEC3, ASPDH, FOXC1, CPNE9, RAB33A, GINS2, CBLN1, IKZF1, PKIB, ARHGAP36, PIK3CD, ACVR2B, KIF18A, LDHB, CTNND2, GSAP, LY6H, CEP152, KIFC1

Column: table2.xlsx-Protein_Kinases-Protein_Kinase
Caption: Click here for additional data file
Genes (502): MAP3K3, PRKG2, PRKCG, SBK2, SPEG, SRMS, RIOK2, MYLK3, MYLK4, STK17A, MAPK4, DYRK1B, MATK, CHEK2, EPHB3, PEAK1, SCYL1, PIM2, MAPKAPK3, MAPKAPK2, MAP4K5, TLK1, AKT3, FES, CDC42BPG, GSK3B, IKBKB, JAK2, NEK8, NIM1K, EGFR, CAMKK1, PTK6, STK10, MAPK8, CDC7, JAK1, MOK, MAPK1, MARK1, KALRN, PKN1, SBK3, RPS6KL1, ABL2, PIK3R4, LCK, EIF2AK3, TNK1, SIK2, CSNK1D, RPS6KB1, FASTK, CDK11A, CDK14, INSR, AKT1, ROR2, MAP2K2, CAMK1G, STK32C, LMTK3, MERTK, EIF2AK2, NRBP1, TGFBR2, EPHB4, SMG1, MAP4K2, RIPK3, CDK15, EIF2AK1, HASPIN, OXSR1, GSK3A, MKNK2, ACVR1, MAPK6, PAK2, SBK1, IGF1R, STK32A, KIT, MUSK, PKDCC, PRKAA1, STK4, NEK9, CDK16, CDK11B, MAP2K4, CDKL3, DMPK, BCKDK, CDK3, CSNK1G1, ALPK3, PRKCI, CIT, STK40, GRK1, VRK1, DAPK3, FLT3, CDK18, PRKACB, MASTL, PRKCZ, CAMKV, CASK, MARK4, ALPK1, MARK3, RET, FGFR4, FLT1, CSK, MAP3K11, DYRK2, SCYL2, NEK7, SLK, ATM, KSR1, RPS6KA5, CSNK2A1, ULK1, DYRK4, MAST4, TYRO3, HIPK3, SRPK2, STRADB, AMHR2, ERBB2, PLK1, FGFR1, MYLK2, TRIO, SRPK3, PNCK, NTRK3, STK25, PRAG1, RYK, CILK1, RIOK3, PAK3, BMPR2, TRIB3, CDK19, DYRK3, NUAK2, CLK1, MAP3K20, BMP2K, PSKH2, CAMK4, NEK10, GAK, RIPK1, ERN2, NEK5, FGFR2, MAP3K7, JAK3, PSKH1, PDK4, MAP2K1, CAMK1, PRKDC, PIM1, PDPK1, CDK6, NEK4, MAPK7, TTK, CDKL1, PRKCB, PDGFRA, ULK2, WEE1, LRRK2, PAK1, ACVR1B, PHKG1, TRIB1, MTOR, NEK11, TRIB2, MOS, MAST3, PRKCA, STYK1, ILK, RPS6KA6, KSR2, SCYL3, IRAK1, HIPK1, EPHB6, NLK, PAK5, NEK3, STK33, PDIK1L, NRBP2, TLK2, EPHA2, CDK13, PKN3, MELK, TAOK3, ITK, ADCK1, PIK3CA, RIOK1, STK39, TESK1, ATR, CDKL2, IRAK4, TBCK, BMPR1B, BRSK1, MAP4K4, CDKL5, TYK2, MAP2K6, FYN, CDKL4, STKLD1, YES1, MAP3K21, ULK4, GRK7, BUB1B, TSSK1B, STRADA, MAK, CDK17, MAPK12, CSNK1E, TSSK4, PLK5, MAP3K2, LIMK1, PRKACA, HUNK, RPS6KB2, PDK3, PRKACG, ROCK2, EIF2AK4, CSF1R, TEC, WNK4, NRK, MAP3K10, PLK3, DDR1, ACVRL1, MYLK, CAMK1D, ACVR1C, PINK1, MAP2K7, CAMK2G, STK16, MAPKAPK5, BTK, BUB1, CDC42BPB, ACVR2B, FLT4, MINK1, CAMK2D, HCK, STK36, STK35, RPS6KA2, ADCK2, MAPK10, CLK3, ADCK5, GRK2, TEX14, MAP3K5, CDK2, LATS1, MST1R, MKNK1, ABL1, PRKD1, PIM3, TSSK6, RPS6KA4, PHKG2, DYRK1A, WNK2, BMPR1A, DCLK1, PRKX, EPHA1, EPHA10, EPHA3, LYN, TSSK3, MAP3K14, DDR2, MAP3K15, INSRR, PLK2, MAPK9, ERBB3, FER, TAOK2, MAP3K13, PKMYT1, PDGFRB, LTK, STK31, LMTK2, PTK2B, DCLK2, PRKCE, CSNK2A2, NTRK2, CLK2, TRPM7, RNASEL, TTN, LIMK2, UHMK1, NTRK1, MAP3K8, EPHB2, DAPK2, SNRK, COQ8B, PRKCQ, ALK, ZAP70, TNIK, PDK2, TEK, PIK3CG, TNK2, POMK, MAPK14, RPS6KA1, AXL, MYO3B, BRAF, TXK, SIK1, FGFR3, STK24, SGK1, DCLK3, MLKL, PBK, TGFBR1, RSKR, ROS1, ERBB4, PRKD3, SGK2, PRKCH, ANKK1, PRP4K, STK38L, SRPK1, EPHA4, SYK, CDK9, EPHB1, MAP4K1, TTBK1, PAK6, RPS6KC1, ROR1, CAMKK2, ARAF, WNK1, STK3, PAN3, MAP3K12, STK26, VRK3, PKN2, CDK5, EPHA6, MAST2, ERN1, NEK1, PTK7, MAP3K1, CDK12, COQ8A, ULK3, AURKB, CDK1, PASK, MYO3A, CAMK2B, WNK3, CHUK, PLK4, MAP3K9, TTBK2, CHEK1, MAP3K19, MAPK11, SIK3, PXK, GRK5, GRK4, PRKCD, MAPK13, BMX, PRKG1, MET, EPHA7, LMTK1, RAF1, RPS6KA3, ACVR2A, SGK3, TAOK1, BRSK2, AURKC, CDK7, DSTYK, IKBKE, DAPK1, NUAK1, PTK2, MAP3K6, NEK6, TNNI3K, PDK1, OBSCN, STK11, CSNK1A1, TRPM6, CSNK2A3, FGR, EPHA5, KDR, AAK1, MARK2, ALPK2, TBK1, MAP3K4, CDC42BPA, EPHA8, NEK2, TESK2, TSSK2, MAPK3, HIPK2, STK17B, PRKAA2, MAPK15, GRK3, EEF2K, HIPK4, LRRK1, IRAK3, CSNK1A1L, CSNK1G3, STK38, CLK4, WEE2, SRC, TP53RK, CDK20, PAK4, CDK8, PRKD2, ROCK1, MAP2K5, AURKA, RIPK4, CSNK1G2, STK32B, CDK10, MAP2K3, IRAK2, TIE1, FRK, GRK6, LATS2, CAMK2A, RIPK2, CDK4, AKT2, VRK2, MAP4K3, BLK, MAST1

Column: table2.xlsx-Key_NB_genes-Key_neuroblastoma-related_genes
Caption: Click here for additional data file
Genes (97): SOD1, PIK3CD, TNFRSF10C, MCF2, CNTF, CDK5, MYCN, DLK1, TNFRSF25, PAFAH1B2, CAMTA1, PDGFA, EXTL1, BARD1, E2F3, SRGAP3, CD44, NEFL, PTER, CHGA, IGF1R, EFNB3, DDX1, MYBL2, NGFR, RASSF6, CD81, LRRN2, NRAS, PNN, ALK, CDK12, ID2, BIRC5, CCKBR, FGF2, BCHE, MYCL, P2RX7, EPHB2, ZMYND10, VEGFC, RASSF7, SSTR2, NTRK1, HOXD11, ATRX, EPAS1, NME1, CD276, NBL1, MAGEA3, MAX, KIF1B, RBL2, CASP8, BIN1, LMO4, MAGEA1, BDNF, TOP1, VEGFB, EPHB6, MAPKAPK2, ANGPT2, HACE1, GAGE1, ASCL1, LIN28B, TNFRSF10D, SSTR1, ODC1, TGFA, ENO1, TP53, EFNB2, CHAT, TP73, POU2F2, PRKN, CHD5, ABCC1, LGI1, VIP, HOXC6, PHOX2B, CDK9, VEGFA, NTRK3, LMO1, NTRK2, GAS7, CDK7, RASSF5, NME2, REST, IL24
